Paper: PMC7078770
Gene lists read by software from the paper's tables and supplementary files (Rummagene). Names were converted to human gene symbols, whatever the organism studied; row order is not kept.

Column: CPR-53-e12740.nxml--Transcript
Caption: Quantitative reverse transcription‐polymerase chain reaction (qRT‐PCR) (n = **3**)  Primers sequences used for qRT‐PCR analysisALPRUNX2COL1OPNEFNB2EPHB4VEGFbFGFSERPINF1ANGPTL1SPROUTY1ANGCD146PDGFBGAPDH
Genes (11): ANG ANGPTL1 EFNB2 EPHB4 GAPDH MCAM PDGFB RUNX2 SERPINF1 SPP1 VEGFA
